Paper: PMC5604953
Source: Rummagene, which extracts columns of genes from supplementary tables. Genes are given as human symbols even where the study used another organism, and not in the table's order.

Column: mmc1.docx-0-Gene_SNP
Caption: Supplementary Materials
Genes (19): EPHA1 BIN1 NME8 CD33 PICALM SORL1 CELF1 CR1 ZCWPW1 MS4A6A ABCA7 CLU CASS4 FERMT1 INPP5D MEF2C DSG2 CD2AP PTK2B
